Gene lists read by software from the paper's tables and supplementary files (Rummagene). Names were converted to human gene symbols, whatever the organism studied; row order is not kept.

Genes (19): CD7, CD37, SLAMF7, LY9, GPRC5D, NCAM1, CD4, CD22, ROR1, CD70, TNFRSF8, KLRK1, CD19, CD40, SDC1, CD5, CD38, CD74, TNFRSF17
Column: ott-14-2185.nxml--Target
Caption: **Table 1**  CAR Antigens Being Examined in Hematological MalignanciesBCMABCMA+ B cell lymphomas and leukemiasSLAMF7CD38CD138CD56CD74CD40Kappa Light ChainFL, MZL, MCLLewis AntigenNY-ESO-1/LAGE-1CD19B-NHL, CLL, B-ALLCD229NKG2DAPRILGPRC5DFcRH5CD79bCD20CD22ROR1CD30CD70CD7CD4CD5TCR (TRBC1)CD37

Paper: PMC8009535
